Paper: PMC11926545
Gene lists read by software from the paper's tables and supplementary files (Rummagene). Names were converted to human gene symbols, whatever the organism studied; row order is not kept.

Column: DataSheet2.xlsx-B27pos_vs_B27neg-HLA-B27_associated_DE_genes_in_cellular_subtypes
Genes (220): TESC, CHST2, CD3E, EIF4B, CUL2, CHURC1, SRSF11, PRPF38B, U2SURP, ZNF292, DBI, CCT8, BTG2, WIPF1, KLRD1, DNAJA1, REL, STK17A, NOP10, CDK13, CSTB, GOLGA4, TSTD1, OXLD1, DDX17, IFITM3, PSME2, NFYB, UQCR11, GCC2, NDUFA1, XAF1, BCL11A, NCR3, TNRC6B, ATRX, MACF1, ARID4B, IFITM2, MKNK2, LAMP5, PLEKHA2, DDX46, LMO4, HNRNPU, ATP5MF, VPREB3, JCHAIN, COBLL1, SACM1L, DNASE1L3, TRA2B, ZRSR2, HES4, CTSW, MYBL2, HIGD2A, NELFB, PTPRE, GUK1, DNAJC15, BPTF, PRDM2, CPNE5, FXYD5, NKTR, RBM3, SMIM5, SLC24A4, SORL1, TMEM123, JUNB, CALHM6, HSP90B1, IRF8, PLEKHO1, HLA-DRB5, ZDHHC24, APOBEC3A, FOSB, ALYREF, STX7, GBP4, LILRB3, DYNLL1, RBM25, PCNP, KLRG1, ISG15, AKAP9, PLAAT4, PRELID1, LSM6, PRKCB, LY86, H1-4, SNRPG, IL7R, TCF4, IL10RA, ANKRD12, SMIM14, RNASEH2B, RPS26, CAT, PHB2, CAPG, HLA-DMA, ADD3, JMJD1C, JUN, TOP2B, RPL17, P2RY10, NAMPT, AHNAK, VPS13C, IL18R1, CIB1, ANXA5, CNN2, ID2, SEMA4A, NT5DC1, HLA-DQA2, MIS18BP1, BST2, ZFP36L1, TUT4, PARK7, SWAP70, GZMB, KRT10, IKZF3, UBXN1, GBP5, ISG20, PCBP2, CRIP1, SENP6, TRIM38, VNN2, SEC11A, NUCKS1, EPSTI1, CTSH, UBE2I, PDP1, H4C3, BATF3, NAP1L4, HVCN1, CMC1, CEBPA, PSMB3, C12orf57, SP140, HLA-F, RTRAF, PRDX1, CSDE1, YIPF6, SRSF2, CD52, NDUFS5, GMPPA, OGT, SLFN12L, TLE5, CKB, ARAP2, MBD4, PNISR, LUC7L3, GFM1, IL6ST, FGFBP2, KLRB1, SYNE1, RSL24D1, PET100, MSL1, CDC42SE2, CKS2, ANKRD44, DGKZ, EIF3L, PNN, RPS4Y1, RPL36A, NDUFB2, VASP, FCMR, TSC22D3, RALGPS2, NUP42, GZMK, TNFRSF13C, ADAM28, SF3B5, EIF1AY, COX17, VIM, CMPK1, CHD2, LY6E, KYNU, SELL, PHF3, N4BP2L2, STAT1, SH3BP5, SAMD9L, NAPRT, GNLY, SMCHD1, SEL1L3, ETS1, LGALS1, MICOS10

Column: DataSheet2.xlsx-AS_vs_HC-AS_associated_DE_genes_in_cellular_subtypes
Genes (1671): PRMT1, HLA-DQA2, HAX1, IBTK, LGALS2, PSMA4, TNRC6B, CALM2, DST, YWHAH, SH3BP2, MBD4, SRPRA, POP5, COPS5, PRDX1, KIF2A, ARID3A, VPREB3, PTBP3, COX17, EPC1, TYMP, BUD23, VCL, CLNS1A, HLA-DQB1, FNTA, ILF2, ADISSP, ECH1, USP7, FNDC3A, HYCC1, ATG16L2, EIF2B1, SEC61A1, TASL, OCIAD1, SRSF7, EIF1AY, MEI1, RGS10, UBE2H, RAB3D, SPINT2, LASP1, TXNL1, CSDE1, PHF14, SELENOT, YBX1, KHDRBS1, C1GALT1C1, CCDC59, ITGA4, LRP1, GRB2, NDUFA8, AHNAK, LILRB1, CCNDBP1, VTI1B, TMEM258, UAP1, BRD2, ZNF33A, LAMP1, MRPS12, CCL4, MIDN, TAF1D, SNF8, ITSN2, HNRNPH3, COL4A4, CKB, BIRC6, MAGT1, HMOX2, TECR, KIF5B, C12orf57, ACAP1, OTUB1, SCAMP2, LSM8, TMEM50B, MX1, ARGLU1, ABHD14B, TMED4, TRIP11, ARHGAP15, C9orf72, RAP2B, SNRPB2, RNF213, IL10RA, BLOC1S6, NKTR, NCOR2, PPP1R12A, JARID2, TOMM7, ENO1, ANKRD12, TCF25, ADCY7, EPB41, ADD3, IER2, PNRC2, TMEM147, ETNK1, HNRNPA0, WDR1, RAD23A, CORO1B, PSMB4, SLC38A2, ARID1B, ATP5MJ, THOC7, ZFYVE16, WBP11, RNASET2, IST1, PDXDC1, MVP, PRKDC, PDE3B, SURF1, CKAP4, RRP36, TXNL4A, FUT7, COXFA4, PIM2, TAOK1, AP2M1, SEC14L1, IRF8, PARP1, DMXL2, SRGN, PHIP, CSK, RPN1, FASTK, CCDC50, MRPS21, SPOPL, VCP, TM9SF3, STK17A, STX5, AAK1, HIBCH, STX7, COBLL1, FIBP, AFTPH, SUN2, USP3, SLC66A3, DDX3X, GLOD4, MRPS15, GOLGA4, SBDS, ABHD2, SRP68, THEMIS2, CCL5, RPS19BP1, RPL17, XAF1, PDHA1, TOMM20, INPP4B, MRPS6, ZNF207, RANBP2, SCAF11, UCHL5, LY86, ERC1, SNX18, HLA-DRA, YIPF4, CFLAR, XPO1, SRP54, MRPS7, CUX1, TAPBP, NDUFC2, AGTPBP1, LIPA, PDCD4, NUDT22, YARS1, LY6E, ATM, HNRNPAB, ARL14EP, MRPL34, CARD16, FMC1, RAB8B, CD4, TMEM154, CCDC186, TRAF3IP3, PTPN1, PCF11, IQGAP1, YWHAZ, PERP, CIAO2B, TPRKB, NDUFAB1, CYC1, EIF4B, TMEM33, CAMTA1, SP3, RTF2, CASP10, HLA-DMA, GMPPB, CITED2, PALM2AKAP2, HCST, CHD2, LGALS8, EMB, SMIM7, ELF1, WNK1, GARS1, GRK3, ATP5F1A, RASGRP2, EIF4G2, PRKCSH, FCGRT, MRFAP1, HADHA, SF3B6, SRI, MDM2, COX6B1, PPHLN1, MALSU1, MIA3, ANXA6, MED13L, SF3B5, IFI27L2, SH3BGRL, LARP7, RYBP, MDH2, NHERF1, SERINC1, ATP5MC3, SLC25A5, TES, LTA4H, MZT2B, CDC42EP3, INTS11, RCSD1, SARS1, DERL3, FCRL2, TNRC18, RALY, DEGS1, PDS5B, ZFP36, YWHAQ, UBE2G1, TBC1D10C, JMJD1C, MZT2A, HTRA2, H1-3, TBCA, POLR2J, GAS7, LYPLA1, PBDC1, ITM2B, HSP90AB1, MBNL1, CYTIP, GUSB, UBL5, MTPN, TAGLN2, CLINT1, PTPN22, MRPS2, STOML2, NDUFA5, PSMC1, NOP53, CCT6A, IVNS1ABP, OPTN, GTF2B, PAPOLA, DUSP22, NUCB1, TBL1XR1, FKBP3, PSMF1, SH3BP5, FBL, C15orf40, MIF, H4C3, RASSF4, LITAF, AIMP1, TERF2IP, CDC42SE1, H1-4, MYH9, POLR1H, NDUFB9, APOBEC3C, UPF2, BOD1L1, LAMP2, FMNL1, ERP44, GMFG, COX5B, ATG3, GGNBP2, DNAJB9, WARS1, SIL1, NCOA4, FAM89B, JCHAIN, CD163, ACSS1, HELZ, SUCLG1, CCDC167, CCDC32, FGFBP2, BCAP31, CHMP2A, ATP5MK, DNASE1L3, EPRS1, SPOCK2, MCUR1, SAMD3, NUDT3, TMA16, G3BP1, NSD1, COX14, SPG21, TAF15, KRTCAP2, CLTB, VDAC1, ATP5PD, GIMAP7, PGRMC2, ARHGAP45, MRPL54, CLK3, CNN2, THOC2, SRM, BIK, SH3GLB2, TRA2B, URM1, SEPTIN6, DCUN1D5, ZKSCAN1, NDUFS8, HSD17B4, RO60, PYCARD, NDUFS7, LSM2, TTC3, RBM33, TIMM17B, APOBEC3G, GPAA1, TALDO1, COX5A, RTKN2, TP53INP1, KRT10, CD27, MANEA, RPL22, DGUOK, SMG1, GNG7, NGLY1, GPBP1, GMPPA, PABPC4, MTHFD2, HSPE1, SCIMP, CAPZB, DOCK10, TMEM14B, HEBP2, EWSR1, MYCBP2, CALHM6, CAST, RPS6KA3, NDUFS5, KANSL1, NPIPB13, ROMO1, TBCB, RNMT, NCOR1, HOOK3, CD47, POLR1D, YIF1A, RFC1, GFUS, LYN, ATR, C6orf62, EVI2A, COX6C, TSC22D3, EIF3M, ERN1, SRP19, EDF1, CD63, SEPHS2, ORMDL1, KLRB1, AGO4, PSMB7, MRPL22, NFKBIA, DPM2, CD55, RPL4, EIF4EBP2, GRK6, STT3B, DYNLRB1, PRPF40A, SLFN5, ADPGK, ATRAID, NRDC, H2AZ2, HNRNPK, ANKIB1, PDIA3, FAIM, PLEKHB2, CDV3, WASHC3, S100A11, BANF1, ACP1, MARCHF1, NDUFB2, C11orf58, ECHS1, ZC3HAV1, TPM3, PRKACA, CEBPD, ZDHHC24, SPEN, CEBPA, DYNC1I2, ZNF292, SORL1, PSMB9, CTSC, ATRX, FAM120A, ARL6IP5, RHEB, RNASE6, IL6ST, UBA2, NIPBL, MT2A, CREB1, HLA-DPA1, TMC8, NDUFB6, ACO2, ADAM10, SOS1, NAP1L4, PPM1K, ANXA11, USP16, ABHD17A, STIP1, PDK1, SEPTIN7, MTIF3, DNAJC10, ASAH1, ADH5, RAD21, HSPA4, MORF4L2, DPP7, TUFM, GNAI2, PLXNB2, HMGN3, SH3GLB1, TMEM50A, WASHC4, EIF3E, SEPTIN9, UTP3, FBXW5, PSMB6, KPNB1, MCTS1, ARL4C, IKZF3, STRAP, VAMP2, LIMD2, ATF7IP, PUM1, N4BP2L2, GNS, DDOST, TXN2, MAZ, ATP6V0B, TXK, TIPRL, ATMIN, ERGIC2, DERL1, PABPC1, CLEC4E, CAMK4, PTK2B, LAP3, DECR1, VMA21, ABLIM1, PPDPF, TTC1, RSL1D1, SACM1L, ATF6, ARHGDIB, SSR1, COPS6, TAP1, PAK2, CFAP97, DDX24, METTL5, KDM5A, TMEM259, RBM8A, ARHGEF2, KIAA0040, USP48, ALOX5AP, RNASEH2C, WDR82, KMT2E, CKLF, VAMP5, UBE2E1, PRPF38B, ST6GALNAC4, PSMC2, HNRNPH1, HNRNPR, OSBPL8, PFDN2, HNRNPUL1, CIAO1, GHITM, ANP32E, NR3C1, GCC2, TFRC, AKNA, VHL, NDUFS4, HLA-DPB1, FYB1, PRDX2, HNRNPC, STK17B, TIMM10, NUMB, ASH1L, NUP214, BCLAF1, CAPZA1, GADD45GIP1, TAX1BP1, CCDC88A, FLNA, MAP4K4, FKBP11, TSLIG1, DBI, SP140, C5AR1, GPATCH2L, RNF181, ANKRD44, ICAM2, HNRNPM, PCMTD1, VDAC2, CORO7, ANP32A, CSNK2A1, TET2, IRAG2, GALNT1, CRELD2, CD37, UBTF, SIVA1, TOP2B, SLC4A10, TRADD, SYNE1, TCF4, RARS2, EIF3D, SYNE2, MAGOH, CTSH, TGFBR2, RIPOR2, CX3CR1, DEF6, SMC1A, NLRP1, PHPT1, EIF3J, EBAG9, KLRC1, HSPA13, RTF1, ZNF593, EDEM1, CD36, LGALS1, SNRPD1, OAS2, EIF2A, SRSF3, TNFRSF14, PRR13, HIF1A, RER1, ZNF652, NONO, NDUFB5, NOSIP, PSMC6, RBMX, RPS4Y1, FKBP5, MRPL41, H2AJ, MTDH, DCPS, ARID4B, BTG2, SCFD1, UBE2L3, PECAM1, ZCRB1, RAB4A, SETD2, APRT, SRSF4, IQSEC1, IDE, IKZF1, YME1L1, PCBP1, TLE5, CMC1, SEC31A, IL16, NARS1, DICER1, NAPRT, POLK, IRF2, SEMA4A, TRIM27, CEP350, SMC4, SHMT2, DOCK2, ATP5F1B, HRAS, ZMYM2, PRPF6, TMEM156, RNF126, RPL22L1, ADI1, UBQLN1, FIP1L1, HECTD1, TIMM13, MARS1, SSU72, ANXA5, CTBP2, GPSM3, SLIRP, NIPA2, SMARCA2, HNRNPA3, CDC42SE2, LUC7L3, GLG1, ASXL1, RBX1, BCL2, ZNF428, UBE2A, GRSF1, ATF4, CCDC47, SMC3, ATP5MC1, XPC, CLEC2D, MYO1G, ACADM, CLPTM1L, NDUFB7, ORAI2, USP8, ZNF106, HOPX, WIPI2, NMT1, SPN, MAP3K1, RAB2A, MARCKSL1, GOLGB1, GTF2A1, TMEM243, NOTCH2, TAF9, TMEM160, DERL2, TUBB4B, ARHGAP4, MBP, NANS, TPD52, TAOK3, FXR1, APPL1, RCBTB2, ST6GAL1, SIRPB1, PJA2, CLDND1, TWF2, PA2G4, RBM3, APAF1, SAMHD1, PSMB3, ATP6V1B2, GNG5, SELENOF, RC3H1, RAC1, DYNC1H1, ANXA1, HNRNPL, SYNRG, ERICH1, MEAF6, DENND10, DDAH2, LLPH, HP1BP3, HIGD2A, LGALS3, TRIM56, SNRPD2, ITGB2, ZEB2, PHF3, NICOL1, TMED10, CRIPT, RHOA, TACC1, SYNGR2, ARPC1B, ELOB, ZNG1A, ADA2, TMEM170B, UBE2M, NSD3, VPS13C, WBP2, NIBAN3, TMF1, VASP, CHCHD1, CD44, TMEM248, PRDX6, MCUB, CCNL1, TMEM238, EIF4H, PDCD2L, U2SURP, ADRM1, GABARAPL2, CHST2, SRSF2, ETS1, CCNC, PDCD6IP, CMIP, SHOC2, TLR8, PSMC4, ARID1A, CHST15, CNOT2, PDXK, OSTF1, AIP, IFT25, CD79B, NBDY, GOLGA3, NDUFA11, CASP3, NUP42, PLAC8, LY96, EIF3H, RASA3, APH1A, CHAC2, FAM107B, ARHGEF1, SINHCAF, VPS29, VNN2, GPR65, POLDIP2, CDC123, SYTL1, NOP10, DSTN, UBR5, CNTRL, RBM5, KLHL5, AKAP13, GPCPD1, REX1BD, CTSZ, ARPC5L, FUT8, GZMB, TPST2, MEF2C, NPEPPS, TMEM123, MACROH2A1, SENP6, SKP1, IMP4, LDHA, CDC40, ATP6V1G1, H3-3A, OGFRL1, EIF1AX, CTCF, LAPTM4A, OSER1, PLAAT4, BTN3A2, RNF7, ATXN2L, SLC43A2, SP1, SNRPE, PTPN11, SHTN1, RAB14, COX6A1, BUB3, PPP1R10, PSMA5, SFT2D2, TRIM38, MAF1, VPS36, JSRP1, CHPF, COPA, SDAD1, SPOP, ARF6, ZRANB2, ANXA2, IRF2BP2, OXNAD1, THRAP3, RPS26, BASP1, VPS35, CDK13, CANX, ERGIC3, FOSB, IL32, RSRP1, FXYD5, TPM4, EFHD2, HLA-DRB5, RPL36A, RBM17, HNRNPA2B1, ARLN, UBE2R2, IL6R, ARFGAP3, WDR26, MSN, BUD31, COMMD3, S100A10, CCDC117, FAAP20, NEDD8, PPP2R2A, MRPL55, REL, ZDHHC7, CD3E, HLA-DMB, FH, KGD4, FBXW7, PLEK, MRPL33, NIN, CCT5, DPY30, PRAM1, DENR, BRD7, DNAJB11, NOPCHAP1, SND1, SF3B2, P2RX5, CIITA, NDUFV3, RPS17, GSPT1, ELL2, DCXR, ABI1, SLAMF1, SREK1, ATP5ME, ITGAM, SIKE1, NUCB2, RHOQ, C16orf54, LBR, YTHDF2, METTL26, VDAC3, INSIG1, PHB2, NADK, SAT2, DAPP1, ANXA7, TENT5C, TGFB1, SH2B2, YY1, SMARCC1, DNAJA2, ATP2B1, KDELR2, PHF11, HMGN2, MRPL57, HMGN4, PDCD5, ATP5PO, SMARCA5, EIF3B, RBM26, CAPG, RPS6KB2, JAK1, DDX46, ISG15, PRCP, CACUL1, SQSTM1, PARP8, WDFY2, DNAJC19, COMMD4, R3HDM4, PRDM1, RBIS, CHD9, YTHDC1, TRIP12, NUCKS1, DDX6, ZBP1, LTAP1, NAGK, PSMA3, PCBP2, RSRC2, PDCD2, MAP3K2, SRSF10, CYTH4, RRBP1, PLAAT3, PSMC5, CLTC, UBE3A, VPS51, GLS, BFAR, DDX21, NUDC, SERINC3, CHURC1, NUCLEOLIN, B4GALT3, ROCK1, CCT3, TRAPPC3, CTNNB1, PTPN2, MDH1, LARP1B, SAMD9L, CLIC4, BET1, ACTR2, TUBB, PTAFR, MAP2K2, HCLS1, PMVK, PPP1R2, IRF1, ZNF385A, TBC1D9, PNOC, TRAPPC1, TMEM87A, CBX3, ELK3, VPS28, CUTA, CD38, CYP20A1, GNLY, MDFIC, POLR2E, ASB8, NME1, SEPTIN2, ATP5MF, TXNDC11, FRG1, SDHA, PCM1, SMS, ARHGAP24, SRSF5, IGF1, ID2, PTPRC, SNRPB, PARP14, MICOS10, TMC6, PSMD8, MRPL20, ARHGDIA, BZW1, CSF1R, SAP18, SELL, MCL1, RAB6A, NDUFA3, GADD45B, PLEKHJ1, PDAP1, PSMD6, SLC38A1, C12orf75, SRPRB, CALU, RICTOR, SNRPA1, XPA, MYL12B, ZNHIT3, EIF2S2, ALCAM, TMBIM4, MAML2, MPHOSPH10, EIF3A, PSMD12, ITGB1, PSMB2, SLC44A1, ZFAND6, MORF4L1, DMAP1, LSM5, CD81, CALM3, TARS1, ARAP1, LMO4, LPAR6, ZC3H15, OGT, CCR2, BLTP1, CRTAP, CD59, MACF1, APOBR, SAFB, DDIT4, NFAM1, TSTD1, ZBTB38, MRPL51, SLTM, TGOLN2, CCT8, ICAM3, CAPZA2, COPS2, CPNE1, NFKB1, EIF6, FUBP1, H1-10, JUN, ATP1B1, SMIM14, NUP50, TANK, QKI, UQCR11, ZNF217, TSG101, IFT20, TRAM1, ZNF644, ITGB7, TMEM208, PLXNC1, TSR3, SEPTIN1, NHSL2, CORO1A, WDR43, EIF3L, HVCN1, IFITM1, FCGR2A, NSA2, NFKB2, ODC1, PRELID1, CDC37, TNFAIP8, ORMDL2, STK4, COPZ1, PMPCB, NDUFA13, IK, TUT4, RAF1, PHF21A, TUBGCP2, SAT1, GYPC, LIMD1, GRK2, RNF13, FBH1, PPIG, NDUFB4, LAPTM5, NDUFS2, GOLGA2, PHB1, ARPC2, C1QBP, BPTF, IRF3, MAP1LC3B, NDUFB3, IFI16, CYBC1, STARD7, EBPL, UBE2B, TMEM134, BACH1, CCDC12, STK38, PCSK7, RAB5IF, LTB, SSPN, ATP6V1A, CD164, BNIP2, PPP2R5C, AKR7A2, SRP72, WAC, ABCF1, LAMTOR5, HSH2D, IFI35, CD46, SNX27, BICD2, DESI1, GSTP1, SLFN12L, MRPL27, RXRA, MGMT, KIDINS220, EHBP1L1, SEC11A, PDIA4, PTP4A2, TMCO1, EIF2AK4, IFITM3, SOS2, ADAM28, OGFR, APOBEC3A, RPN2, SPCS3, DDX18, SP100, SS18L2, JPT1, GUK1, TNFRSF13B, SRP9, ITGAL, GNB1, MS4A6A, BAG1, GDI2, CD52, ZFAT, MANF, ALG5, MRPL3, CMTM3, ARPC5, KMT2C, ALKBH7, ARID5B, GFM1, NUDT5, SVIL, DNAJC1, FNDC3B, EIF5A, UBALD2, YBX3, BIRC3, S100A8, EDEM3, LFNG, LAMTOR2, SIDT2, COMMD6, RABL6, DCTN2, MBD2, MRPL11, CYTH1, BSG, METAP2, EMC4, CCDC82, NFE2L2, FBXL5, OS9, FPR1, SNX3, IFNAR2, MRPS31, NFX1, COA4, BTF3L4, NDUFB8, PICALM, DCAF7, COMMD1, PPP3CA, RBL2, CAPNS1, PDCD7, CIB1, SMDT1, PTPRE, JUNB, ARAP2, WDR45, PAFAH1B1, PLP2, EP300, TPR, NME3, FAM32A, CLTA, PRP4K, GIT2, EIF4A3, CCM2, XRN1, SNAP23, TMEM167A, STK10, ENTPD1, TRIM22, CDC50A, BAD, DNAJC8, ABRACL, CALM1, AKIRIN2, ZNF706, ATOX1, HSBP1, SDF4, CYLD, EIF2S3, IL7R, VAMP8, HLA-F, UFM1, RNPS1, MAN1A2, PPM1G, OST4, STAG2, SNX6, MAPK1, SMAP2, ENSA, OXA1L, RSL24D1, MARCKS, MDM4, LCP1, RNPEPL1, SF3B1, PNRC1, GTF2H5, FKBP8, NOP58, EIF4A2, SARAF, DNPH1, MYO9B, SSR4, LNPEP, ST13, ZFP36L2, FBXO9, HIPK1, HUWE1, MPST, PSMA1, TRA2A, NT5C, SDHB, IFNGR2, NUDCD2, KLF13, GNG2, S100A4, RESF1, MRPL36, LBH, TFG, POLR2L, ZNRD2, PSEN1, PBXIP1, SAR1B, ARF5, TAF7, UFD1, SEMA4D, IFNAR1, PIK3CG, PHGDH, TM9SF2, CCDC85B, ALOX5, APEX1, GLO1, S1PR4, ZFP36L1, SEL1L3, SEL1L, HIPK2, TMEM219, PNN, PPP1CC, KTN1, PRKCB, SFPQ, CCND3, AKAP9, IDH2, GZMH, MED28, CD1D, PPCS, ANAPC5, KDM7A, NDUFA1, ERLEC1, RNASEH2B, BTK, EIF2AK3, FAM133B, PTGES3, PNKD, EMC6, PSMD14, SSBP1, CELF1, LMAN1, TSPO, PAX5, NAA38, NDFIP1, LMAN2, PPIP5K2, PSMB1, ZBTB7A, DGKA, PPA1, SETX, ARMCX3, GPR183, TMEM205, TSSC4, ATXN2, LDHB, EID1, PRKAR1A, POU2F2, CERT1, LSM7, SEC13, TRAM2, PYGL, TFEC, RAP1A, HCK, EZR, KLF6, CHD1, NDUFA6, RASSF3, TOMM22, GLRX, CNOT6L, WDR11, ZFAND5, ITM2A, IFITM2, SNRNP70, SETD5, CYRIB, PGK1, PDCD10, PFDN6, CSNK1A1, PPIB, SNRPG, NOP56, DAZAP1, VPS53, ANKRD11, TARDBP, PSIP1, RASSF2, LSM14A, ATXN7L3B, DUS1L, IRF4, NUFIP2, ZNF148, CBL, OGA, VOPP1, ARPC4, HNRNPU, PRRC2B, DYNLL1, MPG, BAZ2B, BLK, CUL2, HSPA9, HAGH, MYO5A, SLC24A4, KLRD1, KCNA3, STUB1, AIM2, RASGRP3, VPS4B, ILF3, BLOC1S1, ADSS2, RIF1, CTSS, PGLS, MOB1A, RBM25, PKM, CSTB, MGST3, XRCC6, DOCK8, TNFRSF17, S100A6, RAN, PSMD13, NPC2, FNBP1, STMP1, MRPS18C, CXCR4, CYP1B1, MAN1A1, GAPT, SEC61B, EIF5, PSMB5, TUBA1B, FAR1, GLCCI1, AUP1, NCOA3, SRSF11, CISD2, SLC3A2, CD74, PTPN6, PCBD1, TXNDC5, PRRC2C, TPP1, CAT, ARL6IP6, SMCHD1, PNISR, DAZAP2, ATP5MG, SET, TESC, CHCHD10, ARL17A, DCP2, FOXN3, PIN1, GTF3C6, SKIC3, UBE2D1, FGFR1OP2, ANAPC16, UCP2, CD300E, SELENOS, ADAR, USP15, FCRL1, BAK1, CELF2, SNW1, FUS, ITGAX, C8orf33, ZDHHC12, FKBP15, UBE2K, VSIR, NELFB, SNRPN, ERBIN

Column: DataSheet2.xlsx-AAU_vs_HC-AAU_associated_DE_genes_in_cellular_subtypes
Genes (624): LBR, BLVRB, UBL5, IL17RA, PTPN12, VAMP8, TBCA, LILRB1, COX7B, IER2, NINJ1, USP34, RAB10, COX14, NAP1L1, TLE5, COMT, TNFSF13B, CCND3, NOSIP, TSPAN14, CBL, TERF2IP, NDUFB1, TSTD1, ZNHIT1, INSIG1, APRT, TXN, CYTH4, GPX4, HLA-DMA, NPM1, RPS10, NCOA3, PCBP1, UQCR10, SF3A1, C12orf75, PPIB, DIAPH1, BATF3, SEMA4D, DDX21, ATP5F1B, PTTG1IP, ITM2B, SNRPC, TMC6, ATP5MF, NAGK, CYTIP, EPB41, NDUFB3, MKNK2, ATP5F1C, NUFIP2, STK38, CCR7, PLXNB2, GNG5, TFEC, FERMT3, CHMP5, TES, ID2, COX5A, SELENOH, ATP5ME, MMP24OS, PRDX1, SHTN1, ARPC3, DRAP1, ANP32A, RASSF2, PIK3IP1, RBIS, SEM1, VPS28, NDUFB11, NDUFAF3, ADGRG1, CRIP1, ARHGEF1, ALKBH7, HMGB1, CNTRL, RBX1, EIF4G2, H4C3, CAT, ME2, S100A10, REL, APAF1, PICALM, AIF1, TMEM170B, ADA2, TNFAIP8, RSL24D1, RBM3, ZCRB1, ITGAM, CSNK2B, DDX6, DUT, OGFRL1, DYNLT1, ABHD17A, BTG2, KDM7A, LPAR6, MZT2B, NOP10, ABRACL, LRRK2, SRSF3, MRPL33, EIF3E, SNRPE, SLC8A1, ANXA5, NDUFA1, GRB2, LGALS9, CD79B, EIF1AX, RHOC, MYH9, RNF166, DNASE1L3, CIB1, GABARAP, HLA-DRB5, ZFP36, KLF3, APOBEC3A, UQCRB, ATP5IF1, C12orf57, HSD17B4, MRPL41, BTN3A2, DYNC1LI1, IGSF6, EIF2A, POLR2L, LILRA1, MZT2A, UQCRQ, PSMC4, MARCKS, BST2, XPO1, CLEC12A, PTPRE, PARP14, COX6C, NDUFB4, LBH, LAMTOR5, RAB8B, LY86, EID1, PRMT2, AHNAK, ADI1, RPS4Y1, ERH, CXCL16, RGS10, MAFB, HSPD1, HMGB2, TLR8, BCL2, HLA-DQA1, PPT1, ZNF217, ITGA4, SIRAL2, DGKA, SOD1, CHD1, HMGN3, CBX3, CD1D, FRG1, CD300A, PRKDC, STAT1, SNRPF, CHST15, PARK7, RPL36AL, BTG1, SCPEP1, CD3D, PLEK, GLUL, CD86, CCR1, APEX1, ATRAID, LTB, CARS2, SULF2, HMOX1, NDUFA11, SLA, SNRPD2, HOPX, LSP1, HCST, UNC119, RNF141, NAA38, GNG2, IL16, ARAP1, SKP1, IL32, UXT, RPL17, COX7A2, RPL22, MRPS21, VPREB3, SAMHD1, TNFAIP2, ETS2, TANK, OSTF1, ATM, H3-3A, RAD23A, GPR65, UQCR11, CD247, NDUFA12, LSM7, NDUFS6, EIF4B, LTA4H, NOP53, ZNF706, CTNNB1, COMMD6, CCR2, RPS17, GZMB, SLC66A3, CDC37, REEP5, LMO4, RESF1, DDX18, CHURC1, P2RY14, MICOS13, STK17A, FOSB, HIF1A, ZFAT, CTSC, MX2, OSTC, ARPC1B, GZMM, FAM32A, SNRPG, ANAPC16, LAMTOR4, PLD3, CTSL, CCS, UQCRH, NDUFB5, SH3BGRL3, IFNGR1, CD74, CD2, RSBN1L, NDUFB2, DBI, HMGN1, CD3E, RPL7, THEMIS2, CRTAP, PLSCR1, FLNA, DNAJA1, GNB4, NOPCHAP1, PHKB, LILRA5, MARCKSL1, SLFN5, EPB41L3, PDCD5, ELOC, PIK3CG, P2RY13, HSPE1, CSF3R, PRF1, ZFAND6, RAB27A, SSR4, KLF13, HLA-DQA2, SMIM26, RAB14, TMA7, KANSL1, BBLN, METRNL, C19orf53, PPDPF, MT2A, PSMB3, ATP5MJ, RTN3, UBE2R2, POLR1D, EIF3J, CMTM3, ITGAX, HNRNPAB, DARS1, UFC1, ZC3H13, CCL5, LFNG, INPP4B, RIPOR2, CHCHD2, OST4, AEBP1, RPS20, PLAC8, NDUFB8, TSC22D3, AGTPBP1, CCDC85B, STK17B, GBP5, NDUFC1, SVIL, EMB, RUNX3, JAML, YBX1, COX17, LAP3, CD36, CAP1, TMEM8B, PDCD4, VPS13C, FKBP5, MGST1, EEF1B2, COXFA4, NDUFC2, COX7C, RALBP1, SUMO2, COX8A, KLF6, CMC1, C9orf72, POMP, JUNB, CDA, IL10RA, SEC11A, HMGN2, CDK2AP1, ATXN7L3B, TIMM8B, PRKAR1A, CCL4, KLRD1, PNRC1, RPL31, ZFP36L2, TMEM258, CX3CR1, NDUFS5, TM9SF2, PRELID1, SEC62, NDUFB9, ATP5PD, DYNLL1, NIN, TRAM1, SNX5, PCBP2, NUCKS1, BRD4, LAMTOR2, ROMO1, ATP5MG, CCT8, SNX18, NOTCH4, TLR2, NUDT16, LRRC26, CFLAR, LYAR, CSTB, NEDD8, TUBB, ACTR2, PAFAH1B1, BLOC1S1, PARP1, SF3B5, SELL, HSP90AB1, ATP6AP2, SNRPD3, RSRC2, TRIM22, PPIA, GIMAP4, IRF8, EDF1, TOP1, GYPC, SERPINB1, CCT4, HNRNPA1, ARL17A, TESC, MTPN, EIF2S2, S100A11, EIF5B, PPM1F, PAIP2, GCC2, NDUFA3, CTSB, KLRB1, COX6B1, ARPC5, DAD1, MRPS18C, PGAM1, SERPINB6, SRGN, ITGB1, LGALS1, KRT10, H1-4, ID3, RPL36A, CDV3, MYL12B, COPS9, ZFP36L1, ALDH2, RPL22L1, TOMM7, GPR183, ATP5MC3, BST1, LYSMD2, SUB1, SPN, SDHD, ATP5PF, S1PR4, ANKRD12, EIF1B, IFITM2, SLIRP, EIF3D, CD55, GAPT, BOD1L1, KYNU, PLAAT4, NUCB1, ST3GAL5, PNRC2, CANX, CKLF, JUN, GNLY, GLS, MRPL54, CLEC2D, CALHM6, MICOS10, HLA-DQB1, PRKCD, IL7R, H1-3, IL6R, LDLRAP1, RHOB, IKZF1, HLA-F, STMP1, TAF1D, SNU13, RSL1D1, CAB39, NDUFB7, RBL2, GIMAP1, EIF1AY, GSTP1, GMFG, GIMAP7, HIGD2A, ELOB, LILRB3, FOS, VPS53, NAMPT, CHMP2B, RBMX, NDUFA13, NADK, COA4, CAPG, CD52, ESD, COX5B, ARLN, PJA2, ANP32B, EIF3A, RPL27A, RPS27L, TMEM176B, YWHAZ, TMEM154, SEC61G, ATP1A1, S100A6, RABAC1, ATP5PO, LILRA2, SET, FCGR2A, SEC61B, CKB, PSMA7, UCP2, COX6A1, RECQL, SMDT1, CYRIA, PABPC4, DDT, MCL1, RPLP0, RAB8A, PTPRJ, ATP5MK, BLVRA, HLA-DPA1, WARS1, RBM8A, TOMM20, ANXA6, SP100, RBP7, DNAJC10, LSM6, HNMT, MFSD1, RPS26, SPTLC2, FKBP8, PPA1, PSENEN, SLC31A2, SAP18, TMBIM4, ITGB2, NFE2L2, APOBEC3G, ISG20, RPL23, CXCR4, TBC1D10C, KLRG1, CPVL, MBP, GZMK, TRMT112, IKZF3, CREG1, DHRS7, SLFN12L, TBC1D8, ETS1, SIVA1, PFDN2, MS4A6A, TRIM38, IFITM3, DDX24, ATP5MC2, OAS1, TMEM123, AKNA, WSB1, CHST2, CARD16, CHCHD10, CAPZB, RABGAP1L

Column: DataSheet2.xlsx-AS_AAUvs_HC-AS_AAU_associated_DE_genes_in_cellular_subtypes
Genes (564): NUDT16, TLE5, ZEB2, MS4A6A, SPN, RHOB, SNRPD2, VPS29, CD2, SYNE2, UQCRQ, DDT, SMS, MACF1, TNFAIP2, HLA-DQB1, NAPRT, PLEK, ETS1, LILRB3, ATP5PF, GMFG, S100A6, ANXA1, GZMB, MX1, IFNGR1, CTSB, SEPTIN6, AURKAIP1, NAP1L1, ATP5MC2, RPS26, RTKN2, SNX6, IL7R, MARCKSL1, SKAP1, LYSMD2, PSENEN, COX5A, SCAND1, NUCB1, MRPL52, BLVRB, TMEM59, BLOC1S2, SH3BGRL3, ARPC4, IER2, HLA-DRB5, SNX17, ATP6V1G1, MAP3K1, PHPT1, RNASE6, NDUFA11, UXT, LILRB2, H3-3A, SDHD, PBXIP1, SEC61B, LRRK2, MZT2B, P2RY13, CD247, SFT2D1, TUFM, GSTP1, LIMD2, IL10RA, GIMAP1, SERPINB6, TMBIM4, CSTB, DAD1, SLFN5, MIF, NDUFB9, ARF5, VPS53, TAF10, NAIP, FRG1, EMP3, CKLF, CDA, FGFBP2, KDELR1, NUCKS1, PLAC8, LYAR, CLTB, TRAPPC1, CALHM6, ATRAID, CD52, C19orf53, NOSIP, MBP, SERPINB1, LTB, FCER1A, HOPX, CCL4, C12orf75, FYB1, ZFP36L1, JUNB, RTRAF, DNAJC15, LRPAP1, CD3D, LSM7, H2AJ, RHOQ, ANAPC11, PAK2, VDAC2, SH3KBP1, SIDT2, NDUFB3, VPREB3, AIM2, CHCHD2, PIP4K2A, AKIRIN2, PDE3B, TBC1D8, OST4, ATP6AP2, RABGAP1L, GBP5, RPL17, LTA4H, ATP5F1C, GNLY, ITGB2, POLE4, SEM1, LDHA, LGALS1, HLA-F, RBIS, ITGA4, RPS20, COX7B, JAK1, LIMS1, HMGB2, RAB8A, NOP10, SECTM1, CNTRL, CCR1, VDAC1, DRAP1, AIF1, EIF1AY, CHMP2B, ENY2, NDUFA13, NRGN, SYNE1, TNFAIP8, COBLL1, GCC2, DUSP1, CIB1, LSM6, MIF4GD, MZT2A, BTG1, TMEM258, GZMH, PPIB, UNC119, LBH, POU2F2, S100A4, ATP5MF, LEPROTL1, JPT1, DPP7, UBL5, RPS4Y1, MYH9, SELL, VPS28, RPS10, EPB41, MAP1LC3B, LY6E, SNRPB, IQGAP2, RPS17, FIS1, PIK3R1, RPS27L, GLRX, PGLS, TXN2, RER1, SSBP1, SLC4A10, HEBP2, DBI, CXCR4, HLA-DQA2, POLR2J, PLAUR, CCND3, NDUFC2, NDUFB2, SERP1, TRIM22, ERH, GSTK1, DSTN, DIP2A, SELENOW, ST13, RNF141, GADD45GIP1, EID1, TFEC, CAP1, COPS9, RAB32, S100A11, ANAPC16, TMEM176B, CCT6A, AAK1, TAPBP, PDCD5, TXNL1, NKTR, PRF1, SRSF3, CRIP1, TNFSF10, NDUFA2, CHCHD10, SAP18, KLRD1, SNRPF, ARLN, MRPL41, TXNL4A, IFITM2, FCGR2B, POLR1D, HMGN3, PRDX5, RNF213, IFITM3, UPP1, SIRAL2, HCST, ATM, ITGAL, ATP5MG, LGALS2, TXN, UQCRH, COX7C, SLIRP, EIF1B, COMT, UBXN1, PPA1, TMEM154, FYN, MGAT4A, GABARAPL2, GSPT1, CPVL, NDUFB1, BOD1L1, ARPC1B, RPS6KA1, NDUFS7, BTN3A2, PLAAT4, PCMTD1, ATP5PD, UBE2D1, EPB41L3, HLA-DQA1, RNF144B, SRSF9, UBE2L6, LSP1, JUN, NDUFB7, UQCR11, CD86, LILRA1, SLC11A1, MBNL1, HLA-DPB1, BBLN, CAST, STAT1, COX5B, RABAC1, LILRA5, REX1BD, UBE2B, RBX1, ATP5F1D, GNG5, COX7A2, PKN1, APOBEC3G, EFHD2, CCDC85B, CD55, SMCHD1, CXCL16, PSMB8, RPL7, ITGB1, RGS10, NFKBIA, GIMAP7, CD7, MED13L, RPL23, SSR4, NDUFS6, FXYD5, GBP1, PSMB6, MT2A, BTG2, ARPC5, RSRC2, GPSM3, CD79B, DYNC1LI1, GIMAP4, ADI1, ABHD17A, PPDPF, CEBPD, CLIC3, SLC25A5, LCP1, RPL22L1, SOD1, PARP14, MRPL54, CD3G, AGTRAP, CD300A, CBX3, TLN1, MYL12A, KIF2A, COX6B1, NAGK, LAMTOR2, LILRB1, PSME2, FKBP15, TRMT112, ZNHIT1, EIF6, LAMTOR1, CTSW, P2RX5, MFSD1, PHACTR2, SF3B1, EAF2, CD163, RSL24D1, NDUFV3, YBX3, ISG20, LIPA, SARAF, COXFA4, MAFB, NOTCH2, RBP7, ALKBH7, SULF2, CIAO2B, S100A8, SMDT1, NAA38, SNU13, NDFIP1, ITM2B, PARK7, SELENOH, NCOR2, CTSC, HSBP1, ZFP36L2, LSM8, PRMT2, DDIT4, RAB5IF, MRPS34, WDR11, BLOC1S1, CCNL1, OSTF1, BST2, SNRPE, C19orf38, NDUFC1, UQCR10, CHMP5, SSU72, SSB, CLEC2D, TSC22D3, GZMM, APRT, FOLR3, NDUFB4, ARHGAP24, NINJ1, OAS1, HSD17B11, NDUFAF3, MX2, SMAP2, CCS, FLNA, ALOX5AP, ZFP36, FAM107B, TMEM123, KLRC1, XAF1, KLRG1, ZRANB2, COX6C, STX10, ATP1B1, NDUFA12, DPM3, CD8A, GPR65, P2RY14, CRYBG3, PRKCB, DBNL, COPE, SMIM26, CD74, TESC, MICOS10, ATP5MK, SKP1, DYNLL1, HIGD2A, ATP5MC3, IFITM1, COX8A, POLR2L, ZNF706, LDHB, COX6A1, PSMB9, GNG2, ENSA, RRAS, CLTA, PTTG1IP, ATP6V1F, COX7A2L, NUCLEOLIN, CDV3, ARAP2, CD300E, HLA-DMA, SEC62, PPP4C, NEDD8, FKBP5, SIVA1, SEC61G, RPL36A, GPBAR1, TMEM179B, YWHAH, ATP5IF1, NDUFB5, NDUFA3, SPCS1, AHNAK, SLC2A6, ABRACL, FCGR3A, PCMT1, VMA21, ATP6V0E1, RIPOR2, TBCA, ERP29, LGALS9, KLRB1, ARHGAP26, GPR183, OSTC, CHST2, UCP2, PTEN, HMGN1, ROMO1, IL32, SNRPG, RPL31, NDUFB11, CX3CR1, NDUFB10, LAPTM5, TSTD1, CLEC4E, MRPL36, SYNRG, USP15, DYNLT1, CCR2, CSNK2B, STK17A, MDH2, MPC1, PRDX1, CLEC12A, NDUFAB1, TRAF3IP3, H4C3, CAT, RASSF4, EIF4A2, CCT4, H1-10, BAG1, RILPL2, DMXL2, LFNG, RORA, CD81, TMA7, KRT10, GUK1, PSMB3, HINT1, DUT, CD63, C12orf57, SPOCK2, TMEM14C, TOMM20, CDC42EP3

Column: DataSheet2.xlsx-ASvsAAUvsAS_AAU-DE_genes_in_cellular_subtypes_in_between_disease_comparison
Genes (292): EIF3D, RPS17, SAT1, BCL11A, ITGA4, COMMD6, SLFN12L, SF3B5, NCR3, NDUFA1, XAF1, CEBPA, IGF2R, MRPL36, NUFIP2, HLA-DQB1, TMBIM4, ZEB2, RASSF2, IER2, ALOX5, FYN, EIF2AK2, GCC2, KRT10, TMA7, IL32, ICAM3, LSM6, PDCD4, MACF1, PLEK, SAMD9L, DNASE1L3, GYPC, DARS1, AGTRAP, SPN, VPREB3, RBM3, LYAR, TRMT112, SCIMP, RASSF4, MBNL1, ANKRD44, HLA-DPB1, RNF213, FCER1A, MZT2B, LY6E, NDUFB2, JUN, RPL36A, CTSC, EAF2, PABPC1, CHURC1, HINT1, SELL, TRAPPC1, SKP1, HOPX, PSME2, NDUFB7, XBP1, KANSL1, CDA, UQCR11, HLA-DQA1, PPIP5K2, S100A8, H1-4, HCST, NCOR2, TMEM14C, MS4A6A, ETS1, CD7, CLEC2B, HLA-DRB5, PABPC4, RBIS, SLC11A1, TSC22D3, PSMB8, UBL5, MBD4, FOS, NOP10, CYP1B1, ANAPC16, EIF3E, RPS4Y1, GAPT, HLA-F, PSMB9, LAP3, LDHB, EIF3L, HLA-DQA2, FCGR3A, ZNF217, MICOS10, NAPRT, SIDT2, FOSB, SLFN5, CXCR4, NIBAN3, LGALS9, TRIM22, NDUFB3, HNMT, STK17B, SIRPB1, LMO4, CD55, LSM7, UQCRB, TMEM170B, ITGB1, STMP1, H4C3, IFITM2, ATP5MK, SNRPE, HSD17B4, SSR4, MARCKSL1, S1PR4, TNFRSF13B, IL13RA1, UXT, LGALS2, THEMIS2, GZMK, JCHAIN, RBM8A, RHOB, ZFP36L1, DUSP1, GNLY, RPLP0, GBP1, CLINT1, YBX1, FOLR3, ANXA2, NPIPB13, GNAS, CX3CR1, BST2, EMB, IL7R, PLEKHA2, RGS7, NDUFC1, COX6B1, ABRACL, SHTN1, DST, PRMT2, FKBP5, IFI16, SRP14, NUCKS1, LILRA2, CYC1, NDUFS5, EFHD2, TNFAIP8, PRKACB, ATP5MJ, CRIP1, RPL7, LY86, HNRNPH1, CLEC12A, CELF2, ID2, NAP1L1, IFITM3, CCNL1, SAMHD1, SRSF3, TMEM176B, NDUFA12, KLRB1, SNRPF, PARP14, LTA4H, BLVRA, PLD3, CLEC7A, PRELID1, INSIG1, PRKCB, PPDPF, EZR, NDUFB4, NDUFS8, RUNX3, BLOC1S1, CD1D, TBC1D9, NOP53, VPS13C, SRSF2, CD3E, SEC61B, IL6ST, GZMH, PPA1, TES, PARP8, SVIL, TBC1D8, LGALS1, OST4, PRDX1, CAP1, MARCKS, NPM1, CD44, CD63, NIN, FGFBP2, SACM1L, CSTB, IL6R, FUS, CMC1, GZMB, PRF1, SEC61G, CEBPD, ACTR2, KLF10, TMEM258, HSPE1, STAT1, NKTR, CCL4, SLAMF7, CCND3, PLAC8, ZFP36, DUSP22, NDUFA13, NAMPT, CYTIP, AHNAK, TLE5, MT2A, COXFA4, RBP7, SLC24A4, EIF1AY, UQCR10, HMGN1, C9orf72, CKLF, DDX6, SULF2, EDEM3, NOTCH4, ARHGAP24, CAT, C3AR1, GIMAP4, RPL17, GBP4, EIF4A2, CYRIA, CHCHD10, APEX1, IRF8, RPL4, ACAP1, VAMP2, EPSTI1, MX1, ATP5MG, CTSB, FCGR2A, HNRNPA0, COBLL1, CALHM6, LTB, RPS26, VHL
